Paper: PMC9085828 (part 2 of 2)
Source: Rummagene, which extracts columns of genes from supplementary tables. Genes are given as human symbols even where the study used another organism, and not in the table's order.

Column: 41467_2022_30299_MOESM5_ESM.xlsx-Supplementary_Fig7-Gene_region
Genes (1858): AAK1, AARD, ABCA3, ABCA5, ABCA7, ABCB10, ABCC1, ABCG8, ABHD11, ABHD18, ABL1, ABL2, ABLIM1, ABTB2, ACACA, ACAD10, ACADM, ACAP2, ACBD7, ACER1, ACO2, ACOT9, ACSF2, ACTN1, ACTN4, ACTR10, ACTR2, ACTR6, ACVR1B, ACYP2, ADAM10, ADAM12, ADAM9, ADAMTS4, ADAMTSL1, ADARB1, ADCY7, ADCY9, ADD1, ADGRA2, ADGRA3, ADGRE5, ADK, ADNP, ADNP2, ADPGK, AFF1, AFF4, AGAP1, AGO2, AGPAT3, AGPAT4, AGPS, AGTPBP1, AHCTF1, AHCY, AHCYL2, AHI1, AHR, AHSA1, AK3, AKAP10, AKAP13, AKAP19, AKAP8, AKAP9, ALDH6A1, AMPD3, ANAPC16, ANAPC5, ANK3, ANKDD1A, ANKFY1, ANKH, ANKIB1, ANKLE2, ANKRD11, ANKRD16, ANKRD17, ANKRD26, ANKRD36C, ANKRD44, ANLN, ANO6, ANO9, ANTXR1, ANXA11, ANXA2, AOPEP, AP2B1, APBB2, APOL1, APOL6, APP, APPBP2, APPL2, ARB2A, ARCN1, ARFGAP3, ARFGEF1, ARHGAP1, ARHGAP21, ARHGAP23, ARHGAP26, ARHGAP29, ARHGAP30, ARHGAP4, ARHGAP5, ARHGEF1, ARHGEF2, ARHGEF9, ARID1B, ARID2, ARID3B, ARID4B, ARID5B, ARIH1, ARIH2, ARL15, ARL2BP, ARMC10, ARPC2, ARRB1, ARSD, ARSJ, ASAP1, ASAP3, ASXL1, ATAD2B, ATAD3A, ATAD5, ATF7IP2, ATG10, ATL2, ATN1, ATP11C, ATP13A4, ATP1B3, ATP2B4, ATP2C1, ATP2C2, ATP5F1C, ATP6V1A, ATP6V1E1, ATP9A, ATP9B, ATR, ATRX, ATXN1, ATXN10, ATXN2, ATXN3, ATXN7L1, AURKB, AUTS2, AVL9, AZGP1, AZI2, B3GALNT2, B4GALNT3, B9D1, BABAM2, BACE2, BAIAP2L1, BAZ2B, BBS4, BCAS3, BCKDHB, BCL2, BCL2L13, BCL2L2-PABPN1, BCL7B, BCL9L, BDP1, BICD1, BICRAL, BIRC6, BLZF1, BMAL2, BMP6, BMPR2, BPTF, BRAF, BRAP, BRD1, BSG, BTBD7, BTBD9, BTF3L4, BTN2A1, BTN3A2, C14orf93, C1orf159, C1orf21, C20orf96, C5, C5orf24, C6orf62, C8orf76, CA8, CAB39, CACNA2D1, CACNB2, CACNG8, CAMK1D, CAMK2G, CAMKK2, CAMKMT, CAND2, CANT1, CARD11, CARM1, CARNMT1, CARS1, CARS2, CASK, CATSPERG, CAV1, CAV2, CAVIN1, CBFA2T2, CBFB, CBL, CBLC, CBY1, CBY3, CCAR2, CCDC126, CCDC14, CCDC142, CCDC18, CCDC191, CCDC3, CCDC57, CCDC77, CCDC88A, CCDC92, CCM2, CCNC, CCND3, CCNY, CCR4, CCSAP, CD2AP, CD40, CD46, CD53, CDADC1, CDC42BPB, CDC42SE2, CDK17, CDK19, CDK7, CDKAL1, CELF1, CELF2, CENPI, CENPK, CENPS-CORT, CEP192, CEP20, CERCAM, CERS6, CFDP1, CFLAR, CHD7, CHD9, CHKA, CHM, CHMP4B, CHN1, CHPT1, CHSY3, CKAP2, CLASP1, CLASP2, CLASRP, CLCC1, CLEC16A, CLHC1, CLIP1, CLIP2, CLN5, CLN8, CLOCK, CLPB, CLPS, CMIP, CMTM8, CNGA1, CNOT1, CNOT10, CNOT6, CNOT7, CNOT8, CNOT9, CNTN1, COA1, COBL, COG7, COL15A1, COL27A1, COLGALT1, COMMD1, COP1, COPA, COPG1, COPS3, COPS4, COPS7A, CORO1C, COX20, CPLANE1, CPSF1, CPT1A, CPVL, CREBBP, CREM, CRTC2, CRTC3, CRY1, CRYBB2, CRYBG1, CS, CSF3R, CSGALNACT1, CSGALNACT2, CSNK1G1, CSRNP2, CSTPP1, CTBP1, CTC1, CTCF, CTDSPL2, CTIF, CTNNA1, CTPS2, CTSB, CTSK, CUL1, CUL3, CUL5, CUX1, CWC27, CYB5B, CYFIP1, CYGB, CYP20A1, CYRIB, CYTH1, CYTH3, DAB2IP, DAP, DAPK1, DBNL, DCAF5, DCAF7, DCAKD, DCLRE1C, DCTN4, DDB1, DDB2, DDI2, DDX17, DDX46, DDX56, DEF6, DENND10, DENND1A, DENND1C, DENND2A, DENND2B, DENND5A, DENND5B, DESI1, DFFA, DGCR2, DGKG, DGLUCY, DHDDS, DHTKD1, DHX32, DHX34, DIAPH2, DIP2B, DIP2C, DIPK2B, DLC1, DLG2, DMD, DNAH14, DNAH17, DNAJB6, DNAJC1, DNAJC11, DNAJC5, DNAJC7, DNM1L, DNMT1, DOCK1, DOCK4, DOCK5, DOCK6, DOCK8, DOCK9, DOP1B, DPH7, DPY19L2, DRAM1, DROSHA, DSG2, DSP, DTNB, DYNC1H1, DYNC1LI1, E2F3, EBF4, EBPL, ECHDC2, EDC3, EDNRA, EEF1D, EEF2K, EFCAB14, EFCAB5, EFHD1, EFNA5, EGFR, EHBP1, EHMT1, EIF2AK2, EIF2S3, EIF3A, EIF4EBP1, EIF4G3, EIPR1, ELF1, ELF2, ELF4, ELMOD3, ELOVL5, EMB, EMC3, EMILIN2, EML4, EMP1, EMSY, ENAH, ENOSF1, ENOX2, ENPEP, ENSA, EP300, EP400, EPAS1, EPB41, EPB41L1, EPB41L2, EPB41L5, EPC1, EPDR1, EPS15, ERAP1, ERBB3, ERBIN, ERC1, ERGIC1, ERMP1, ESRP1, ESRRA, ETFDH, ETV6, EVI5, EVL, EXD3, EXOC2, EXOC4, EXPH5, EXT1, EXTL3, FA2H, FADS1, FAF1, FAF2, FAM133B, FAM13B, FAM168A, FAM169A, FAM193A, FAM222B, FAM228B, FAM234A, FANCA, FAR1, FAR2, FARP1, FARP2, FARSA, FASTKD2, FBH1, FBLN1, FBXL17, FBXL2, FBXO11, FBXO28, FBXO32, FBXO34, FBXO42, FBXW11, FBXW2, FBXW7, FBXW8, FCF1, FCGRT, FCHO2, FCHSD2, FDFT1, FDPS, FGD4, FGF13, FGFR1, FHOD3, FKBP5, FLNB, FLT1, FMN1, FMNL1, FMNL2, FN1, FNBP1, FNBP1L, FNBP4, FNDC3B, FNIP2, FOSL1, FOXJ3, FOXK1, FOXK2, FOXN3, FOXO1, FOXRED2, FRMD4A, FRMD8, FUBP3, FUCA1, FUT8, FXR1, G2E3, GABPB1, GAL, GANC, GARRE1, GATAD2A, GATAD2B, GATD1, GBF1, GCNT2, GDI2, GFM2, GFOD2, GGA1, GINS1, GIPC1, GIT2, GK5, GLIPR2, GLUD1, GMEB2, GMNN, GNAI1, GNAL, GNAS, GNB1, GNB4, GNG2, GNPTAB, GNPTG, GNS, GOLGA1, GOLGA3, GOLGA4, GOLPH3, GON4L, GOSR1, GOT1, GPATCH2L, GPATCH8, GPBP1, GPBP1L1, GPR137B, GPT2, GPX4, GRAMD1B, GRB10, GRB2, GRHL1, GRHL2, GRIPAP1, GSTO2, GTF2B, GTF2E2, GTF2H5, GTF2IRD1, GTF2IRD2B, GTPBP4, GTSE1, H2AZ2, HACD1, HACD3, HACL1, HADHA, HAT1, HBS1L, HCK, HDAC9, HDGFL3, HDLBP, HDX, HEATR3, HEATR5B, HECTD4, HEG1, HELZ, HEPH, HERC1, HERC4, HERC6, HGSNAT, HHAT, HIP1, HIPK2, HIVEP3, HK1, HLA-DQB1, HLA-E, HM13, HMBOX1, HMG20A, HNRNPC, HNRNPR, HOOK3, HP1BP3, HPCAL1, HSD17B12, HSH2D, HSPA4L, IBTK, IDE, IDH2, IDH3A, IFI44L, IFI6, IFIT3, IFNAR1, IGFBP7, IHO1, IKBKB, IKZF3, IL13RA1, IL20RB, IL4R, IL6R, IL7, ILF3, ILKAP, ILRUN, IMMP2L, INCENP, INO80, INSR, INTS10, INTS8, INVS, IP6K1, IPMK, IQANK1, IQCB1, IQCK, IQSEC1, ISG20, IST1, ITCH, ITGA3, ITGAX, ITGB1, ITPKB, ITPR1, ITPR2, ITSN2, JADE3, JAK1, JAM3, JHY, JMJD1C, KALRN, KANK1, KANK2, KANSL1, KAT2B, KCMF1, KCNK13, KCNK6, KCNN4, KCNQ5, KCTD1, KCTD13, KCTD20, KDM2A, KDM2B, KDM3B, KDM4C, KDM5A, KDM5B, KDM6A, KHDRBS1, KIAA0232, KIAA1191, KIAA1217, KIAA1328, KIF13A, KIF18B, KIF23, KIF2A, KIF2C, KIFC3, KLHDC10, KLHDC2, KLHDC4, KLHL12, KLHL22, KLHL42, KLRC4-KLRK1, KLRD1, KNL1, KPNA6, KRCC1, KRT19, KRT7, KRT80, KYNU, LACTB, LAMB1, LANCL2, LARGE2, LARP1, LARP4, LARP4B, LARS1, LATS1, LCK, LCOR, LDAF1, LDB2, LDB3, LDLR, LDLRAD3, LETM1, LETMD1, LHFPL6, LHPP, LIMA1, LIMD1, LIMK1, LIMK2, LIMS1, LIN9, LITAF, LMNA, LMNB1, LMTK1, LNPK, LPP, LRBA, LRCH3, LRMDA, LRR1, LRRC36, LRRFIP1, LRRFIP2, LSM12, LSM14A, LTBP1, LUZP1, LYN, LYPLA1, LYRM2, LYST, M6PR, MACF1, MACO1, MACROH2A2, MAGI1, MAGI2, MAGT1, MAML2, MAML3, MAMLD1, MANBA, MAP2K5, MAP3K13, MAP3K5, MAP4, MAP4K4, MAP4K5, MAP7, MAPK13, MAPK8, MAPKAPK5, MARCHF5, MARCHF6, MARCHF7, MARK2, MAST2, MAST4, MATN1, MATR3, MAU2, MAVS, MBD2, MBD5, MBNL1, MBOAT4, MCM4, MCM9, MCU, MDFIC, MDH2, MDM2, MDM4, ME1, ME2, MECR, MED1, MED13, MED13L, MED15, MED29, MEF2A, MEGF9, MEIOC, MELK, MEMO1, METTL2B, METTL4, METTL8, METTL9, MFGE8, MFSD11, MFSD8, MGAT5, MGME1, MGP, MICAL3, MID1, MINK1, MIPEP, MKLN1, MKNK1, MLC1, MLEC, MLLT10, MLLT3, MLXIP, MMRN2, MOB3A, MON2, MORC3, MORN1, MPDZ, MPHOSPH6, MPV17, MRNIP, MROH1, MRPL20, MRPL3, MRPL48, MRPS27, MRPS31, MRRF, MRTFA, MRTFB, MRTO4, MSR1, MTA3, MTCL2, MTCP1, MTDH, MTF2, MTFR1, MTHFD1L, MTRFR, MUC4, MX1, MXRA7, MYH11, MYH14, MYO19, MYO1D, MYO1E, MYO1F, MYO5A, MYO6, MYO9A, MYO9B, N4BP2L2, NAA15, NAA25, NAA50, NAALADL2, NABP2, NACC1, NADK, NALF1, NAPEPLD, NARS2, NASP, NBAS, NBEAL1, NBPF12, NCAPD2, NCK1, NCLN, NCOA2, NCOA3, NCOR1, NDE1, NDEL1, NDFIP1, NDUFAF4, NDUFB4, NDUFV3, NEBL, NEK11, NEK4, NEK7, NEMF, NF1, NFAT5, NFATC3, NFE2L2, NFIB, NFKB1, NHSL1, NHSL2, NIBAN2, NID1, NIPSNAP1, NISCH, NKAIN3, NKIRAS1, NLK, NLRC5, NMNAT1, NMT2, NOCT, NOS3, NOTCH3, NPEPPS, NPIPB11, NR2C2, NR2F2, NR3C1, NR6A1, NRF1, NRG2, NSD1, NSD2, NSD3, NSMCE2, NT5C2, NT5DC3, NUCB2, NUCKS1, NUDC, NUDT18, NUFIP2, NUMB, NUP155, NUP160, NUP188, NUP35, NUP42, NUP85, NUP98, NVL, NXN, NXPE3, OAT, OAZ2, OFD1, OGA, OGDH, OLFM2, OPA3, OPHN1, ORAI2, OSBPL1A, OSBPL3, OXR1, P2RX4, P4HB, PACS1, PACS2, PACSIN2, PAFAH1B1, PAFAH1B2, PAFAH2, PAIP2, PALLD, PALMD, PAN3, PARD3, PARD3B, PARK7, PARP4, PARP9, PARVB, PATJ, PBX1, PBX3, PCBD2, PCBP2, PCED1B, PCGF3, PCMT1, PCMTD1, PCNX1, PCSK5, PCSK7, PDCL, PDE1A, PDE4A, PDE7A, PDE8A, PDE9A, PDGFA, PDIA3, PDIA5, PDK3, PDLIM5, PDPR, PDS5A, PDSS1, PDXK, PDZD2, PDZRN3, PEAK1, PELI1, PEX26, PFKFB3, PGAM5, PHACTR4, PHF11, PHF20, PHF8, PHKA2, PHKG1, PHLDB2, PHTF1, PI4K2B, PI4KB, PIAS1, PIAS2, PIBF1, PIGB, PIGQ, PIGU, PIK3R5, PIP5K1A, PITPNA, PITPNC1, PITPNM2, PJA2, PKN2, PKNOX1, PKP4, PLA2G4C, PLBD2, PLCB1, PLCB4, PLCE1, PLCL1, PLCXD3, PLD3, PLEKHA2, PLEKHA5, PLEKHA7, PLEKHG1, PLEKHG3, PLEKHG4B, PLOD1, PLPBP, PLPP1, PLS3, PLSCR1, PLVAP, PLXDC2, PLXNA3, PLXND1, PML, PNISR, PNPLA3, PNPT1, POC1B, PODXL, POGLUT1, POGZ, POLE, POLG2, POLR1B, POLR1E, POLR2D, POLR2F, POLR3E, POLR3F, POM121, POM121C, POMK, POU2F2, PPA1, PPARA, PPHLN1, PPIA, PPIB, PPIG, PPM1E, PPM1K, PPP1CB, PPP1R10, PPP1R14C, PPP1R16B, PPP1R2, PPP2CB, PPP2R2A, PPP2R3A, PPP2R3C, PPP6R2, PPP6R3, PPRC1, PPT1, PRDX4, PRICKLE1, PRKACB, PRKAR1B, PRKAR2A, PRKCA, PRKCSH, PRKDC, PRKG1, PRKRIP1, PRKX, PRLR, PRMT3, PROSER2, PRPSAP2, PRR14L, PRRC2B, PRRC2C, PRRX2, PRTFDC1, PRUNE2, PRXL2A, PSD3, PSMA5, PSMB2, PSMC1, PSMC4, PSMD5, PSME3IP1, PSME4, PSPC1, PSPH, PTAFR, PTBP3, PTCHD4, PTGR1, PTK2, PTK7, PTPN12, PTPN14, PTPN2, PTPN3, PTPRB, PTPRD, PTPRE, PTPRG, PTPRJ, PTPRK, PTPRM, PUM1, PUS1, PWP1, PYROXD2, QKI, QRICH2, R3HDM2, RAB10, RAB11FIP1, RAB11FIP3, RAB21, RAB2A, RAB40C, RAB4A, RAB5A, RAB6A, RAB7A, RAB8B, RABEP1, RABGAP1L, RAD51C, RAD54B, RAF1, RAI1, RALGAPA1, RALY, RANBP10, RANBP17, RAP1A, RAP1B, RAPGEF1, RAPGEF4, RAPGEF5, RAPH1, RASA1, RASGEF1B, RASGEF1C, RASGRF2, RB1CC1, RBBP4, RBBP5, RBL1, RBM14, RBM23, RBM26, RBM3, RBM39, RBM4, RBM47, RBM5, RBM6, RBMS2, RBMS3, RBP5, RBPMS, RCAN1, RCC1, RCC1L, RCOR1, RDX, REPS1, RERE, RFC2, RFC5, RHEB, RHNO1, RHOA, RHOH, RHOT1, RICTOR, RIGI, RILPL1, RIMKLB, RIN2, RIN3, RIPK1, RIPOR3, RMDN3, RNF114, RNF115, RNF168, RNF169, RNF19A, RNF220, RNF24, RNF34, RNF38, RNFT2, RNGTT, RO60, ROBO1, ROCK2, ROR2, RPAP2, RPF2, RPL7L1, RPLP1, RPRD1A, RPS20, RPS29, RPS6KA3, RPS6KA5, RPS6KB1, RPS6KC1, RPTOR, RREB1, RRM2, RRP1B, RRP7A, RSAD2, RSBN1L, RSF1, RSL1D1, RSRC2, RSRP1, RSU1, RTCA, RTN4RL1, RUBCN, RUFY3, RUNDC1, RUNX1, RYR2, SAE1, SAMD4A, SAMHD1, SAMM50, SANBR, SAR1A, SAT1, SBF2, SCAF8, SCARB1, SCD, SCLT1, SCLY, SCMH1, SCUBE3, SDC2, SDCCAG8, SDK1, SDR39U1, SEC14L1, SEC22A, SEC23A, SEC24A, SEC24D, SEC31A, SEC63, SELENOF, SELENOO, SELL, SEMA3C, SENP5, SENP6, SENP7, SEPTIN11, SEPTIN6, SEPTIN9, SERBP1, SERHL2, SERINC5, SERPINB9, SETBP1, SETD2, SETD5, SETD7, SETX, SFMBT2, SFSWAP, SFXN2, SGMS1, SGSM1, SGSM2, SH3BGRL, SH3BGRL2, SH3BP2, SH3D19, SH3PXD2A, SHANK2, SHC3, SHISA5, SHKBP1, SHLD2, SHROOM4, SHTN1, SIAH1, SIDT2, SIGLEC1, SIK3, SIL1, SIPA1L3, SKA2, SKIL, SLAIN2, SLC16A1, SLC16A4, SLC20A2, SLC22A4, SLC25A13, SLC25A25, SLC25A45, SLC26A2, SLC2A3, SLC30A6, SLC30A9, SLC31A2, SLC35F2, SLC35F3, SLC37A3, SLC38A9, SLC39A11, SLC44A2, SLC44A5, SLC46A3, SLC4A1AP, SLC66A2, SLC68A1, SLC7A6, SLC8A1, SLC8B1, SLC9A8, SLC9D1, SLCO3A1, SLTM, SMAP1, SMARCB1, SMC1A, SMC3, SMC5, SMCHD1, SMG1, SMG6, SMURF2, SMYD2, SMYD3, SNAPC3, SNAPC4, SND1, SNRNP27, SNRPD3, SNTB2, SNTG2, SNU13, SNUPN, SNX1, SNX4, SNX8, SOAT1, SOCS6, SOD2, SON, SORBS1, SORD, SOS1, SOS2, SOX7, SP1, SP3, SPATA13, SPATS2, SPC25, SPG11, SPG21, SPG7, SPIDR, SPIRE1, SPPL3, SPRED1, SPSB1, SPTLC2, SQOR, SREBF2, SRGN, SRP68, SRP9, SRPK2, SRRD, SRRM1, SRSF10, SSBP2, SSBP3, SSH1, SSH2, SSR3, SSX7, ST3GAL1, ST3GAL2, ST6GALNAC6, ST8SIA4, STAG1, STAG2, STAM, STAM2, STAT2, STAT3, STAT5A, STAU1, STIM1, STIM2, STK17A, STK17B, STK3, STK38, STK38L, STK4, STK40, STOX2, STRBP, STT3A, STX16, STX5, STYXL1, SUFU, SUGP2, SULF1, SULT1A4, SUMF2, SUMO2, SUN1, SUPT3H, SUPT5H, SUSD1, SVIL, SWI5, SYCP3, SYNE1, SYNE2, SYNRG, SYTL3, SZT2, TAB1, TAB2, TACC1, TACC3, TAF1, TAF15, TAF8, TALDO1, TAMM41, TANC1, TANK, TAOK3, TAPBP, TASOR2, TASP1, TATDN1, TAX1BP1, TBC1D1, TBC1D14, TBC1D19, TBC1D2, TBC1D32, TBC1D4, TBC1D5, TBC1D9B, TBK1, TBL1XR1, TCEA3, TCERG1, TCF12, TCF25, TCF4, TCF7L2, TCHP, TDRD9, TEAD1, TEAD4, TEC, TECPR1, TECPR2, TECR, TENM2, TENT2, TENT4B, TEP1, TET1, TET3, TFAP2E, TFCP2, TFDP1, TFDP2, TGFB1, TGFB2, TGOLN2, THADA, THEMIS2, TIA1, TIAM1, TIMM44, TIMMDC1, TIPE1, TJP1, TLCD2, TLK1, TMC7, TMCC1, TMCC3, TMCO4, TMED4, TMED8, TMEM116, TMEM120B, TMEM131L, TMEM143, TMEM164, TMEM165, TMEM182, TMEM184B, TMEM192, TMEM245, TMEM248, TMEM41A, TMEM41B, TMEM63A, TMEM63B, TMEM68, TMPRSS5, TNFRSF11A, TNFRSF1A, TNFSF10, TNIP1, TNK2, TNPO3, TNRC18, TNRC6A, TNRC6B, TOGARAM1, TOM1L1, TOM1L2, TOP1, TOP3A, TOP6BL, TOR1AIP2, TOX4, TP53BP1, TPD52L2, TPM1, TPM3, TPM4, TPRKB, TPTEP2-CSNK1E, TRAF3, TRAK1, TRAPPC10, TRAPPC9, TRIM14, TRIM17, TRIM44, TRIM56, TRIO, TRIOBP, TRNAU1AP, TRPM2, TRPS1, TRRAP, TSG101, TSHZ2, TSLIG2, TSPAN14, TSPAN15, TSTD3P, TTBK2, TTC17, TTC19, TTC21B, TTC28, TTC3, TTC38, TTC39A, TTC39C, TTC7B, TTLL10, TTLL5, TUBD1, TUBGCP2, TUBGCP5, TVP23C-CDRT4, TXK, TXN, TXNDC11, TXNDC15, TYK2, TYMP, TYRO3, TYW1, TYW1B, UBA6, UBC, UBE2B, UBE2E2, UBE2G2, UBE2K, UBE2L3, UBE2R2, UBE2Z, UBE3C, UBE4A, UBE4B, UBN1, UBQLN1, UBR5, UBXN2A, UBXN7, UBXN8, UGCG, UGGT2, UHRF2, ULK2, ULK4, UNC45A, UNC5D, UNK, UPF2, UPP2, UQCC1, UQCC6, UQCRH, URI1, USO1, USP14, USP15, USP32, USP33, USP34, USP37, USP39, USP48, USP54, USP6NL, USP9X, USPL1, UTP4, UXT, VASP, VEZT, VGLL4, VKORC1L1, VMP1, VPS13B, VPS16, VPS35L, VPS41, VPS45, VPS4B, VPS9D1, VTI1A, VWA8, WAC, WAPL, WASHC3, WDFY3, WDR26, WDR33, WDR37, WDR44, WDR45B, WDR5, WDR6, WDR70, WDR88, WDR93, WIPI2, WNT9A, WRN, WWOX, WWP1, WWP2, WWTR1, XAF1, XIAP, XKR6, XPNPEP3, XPO1, XPOT, XPR1, XRCC2, XXYLT1, YARS1, YEATS2, YWHAQ, ZBED4, ZBED8L, ZBTB2, ZBTB20, ZBTB26, ZBTB35, ZBTB38, ZBTB44, ZBTB7A, ZC3H18, ZC3H8, ZC3HC1, ZCCHC7, ZCCHC8, ZDHHC14, ZDHHC15, ZDHHC17, ZDHHC8, ZEB1, ZFAND1, ZFAND3, ZFHX3, ZFP37, ZFPM2, ZFR, ZGRF1, ZKSCAN1, ZMIZ1, ZMIZ2, ZMYM2, ZMYND11, ZMYND8, ZNF106, ZNF107, ZNF117, ZNF142, ZNF148, ZNF200, ZNF207, ZNF254, ZNF26, ZNF260, ZNF292, ZNF320, ZNF335, ZNF33A, ZNF33B, ZNF347, ZNF430, ZNF438, ZNF460, ZNF487, ZNF529, ZNF552, ZNF562, ZNF567, ZNF574, ZNF585B, ZNF586, ZNF587B, ZNF609, ZNF611, ZNF615, ZNF652, ZNF66, ZNF680, ZNF682, ZNF69, ZNF710, ZNF714, ZNF724, ZNF736, ZNF75A, ZNF787, ZNF805, ZNF813, ZNF814, ZNF821, ZNF823, ZNF83, ZNF84, ZNG1B, ZP3, ZRSR2, ZSWIM4, ZSWIM6, ZYG11B, ZZEF1

Column: 41467_2022_30299_MOESM5_ESM.xlsx-Supplementary_Fig7-Exonic_function
Genes (675): AARD, ABCC6, ABHD3, ACACA, ACAD9, ACTG1, ACTMAP, ADAMTS17, ADK, ADNP, AFMID, AGFG1, AGO4, AHCYL2, AHR, AKAP10, AKIRIN1, AKNA, ALMS1, AMBRA1, ANAPC5, ANGEL1, ANKH, ANKIB1, ANKLE2, ANKMY1, ANKRD17, AP2B1, AP3B2, APBB2, APOC1, APOO, APP, ARHGAP1, ARID1A, ARID4B, ARID5B, ARSG, ASAP1, ASB3, ASH1L, ASXL2, ATAD2, ATAD5, ATF7IP2, ATL2, ATL3, ATP13A4, ATP2A2, ATP6V0A1, ATP8B1, ATR, ATRX, ATXN1, ATXN2, AUH, AUNIP, AUTS2, AZGP1, B4GALT1, B4GALT5, BAZ1B, BIRC6, BMPR2, BORCS5, BTBD10, BTF3L4, BTRC, C1orf174, C2, C22orf23, C9orf85, CAAP1, CAB39, CAPRIN1, CARD14, CAVIN1, CBFA2T2, CBL, CCAR2, CCDC18, CCDC66, CCDC88A, CCL24, CCNC, CCNI, CD82, CDA, CDC25C, CDC42BPA, CDC42BPG, CDIN1, CDK7, CDKAL1, CELF1, CEP83, CFDP1, CIMIP5, CKAP5, CLASP1, CLCN1, CLN5, CLPB, CMPK1, CNBP, CNOT2, COA7, COMMD1, COP1, COPB1, COPG2, CPSF6, CRPPA, CSAD, CSPP1, CTDSPL2, CTNNB1, CTSB, CTXND1, CUEDC1, CUL3, CWC22, CYP20A1, CYP51A1, DAPK1, DCAF6, DCAF8, DCUN1D1, DCUN1D5, DEK, DENND5A, DENND5B, DESI2, DFFA, DGLUCY, DHDDS, DHTKD1, DHX30, DHX57, DIDO1, DLC1, DLG1, DLGAP1, DNAJB14, DNAJC27, DNAJC5, DNAJC7, DNM1, DOCK8, DOP1A, DPY19L2, DRG1, DSC3, DST, DTNB, DYNC2I1, EAPP, EBPL, ECE1, EEA1, EIF1AX, EIF2AK2, EIF4B, EIF4G3, ELF1, ELMOD3, ENOSF1, EP300, EPB41, EPC1, EPHA4, EPS15, ERGIC2, ESYT2, EXD3, EXOC4, EXOSC10, FAF1, FAM151B, FAM222B, FAM234A, FAM91A1, FAN1, FBXL7, FBXO17, FDPS, FGD1, FGGY, FIS1, FKBP5, FNBP1, FNDC3B, FOCAD, FOXRED2, FRMD8, FRRS1, FTO, GABPB1, GARS1, GATAD2A, GATAD2B, GCLM, GCNT2, GDI2, GDPGP1, GGNBP2, GMDS, GNAS, GNE, GNPDA1, GNPTAB, GOLM2, GPRC5A, GRAMD2A, GRK3, GRK5, GTPBP3, HACE1, HACL1, HAGH, HECTD1, HEG1, HERC4, HLCS, HLTF, HNRNPC, HNRNPM, HP1BP3, HS1BP3, HSCB, HSP90AA1, HSPA9, HSPG2, ICMT, IFNGR2, IFT25, IGSF23, ILF3, ILRUN, IMMP2L, IMMT, INPP4B, INVS, IPO7, IQCK, IQGAP2, ITCH, ITGAL, ITPA, ITSN2, JPH2, KANK2, KANSL3, KAT6A, KCMF1, KCNC3, KCNK13, KHDC4, KIAA0319L, KIAA1217, KIAA1671, KIDINS220, KIF26B, KIF2A, KIF5B, KLF12, KLRG2, KMT2C, KMT2E, KPNA6, L2HGDH, LCMT1, LEPROT, LETM1, LIAS, LIMK2, LIMS1, LIPH, LONP1, LONP2, LPIN3, LRP5, LRRC39, LSM14A, MACC1, MAGI1, MAML2, MAP2K1, MAP4, MAP7, MASTL, MATR3, MBTD1, MCU, MDM2, MED13, MED13L, MEF2A, MEIS1, MESP2, MFN1, MFSD11, MGAT4A, MIB1, MICAL3, MID1, MINDY2, MIS18BP1, MLXIP, MMS19, MORC3, MORN3, MPP7, MRPL20, MRPS10, MRPS27, MRRF, MTCL2, MTFMT, MTG2, MTOR, MTURN, MTUS2, MUC4, MYBL1, MYO6, MYO9B, MYOF, NAA25, NAA50, NAAA, NAB1, NCAPD2, NCCRP1, NCEH1, NCOA2, NCOA4, NCOR1, NDFIP1, NDUFAF7, NDUFV3, NEMF, NFAT5, NFIA, NFS1, NHSL1, NIBAN1, NIPA1, NIPA2, NIPSNAP2, NONO, NOP58, NR1H3, NR6A1, NRCAM, NRDE2, NRG1, NRROS, NSD1, NSD2, NSMCE2, NSUN3, NUP98, ODF2, OGFOD1, OPHN1, OSBPL1A, OSBPL3, OSTM1, P3H4, P4HB, PAFAH1B1, PAFAH2, PAPLN, PARN, PAXBP1, PCBD2, PCYT1A, PDCD6IP, PDE4A, PDE4DIP, PDE8A, PDLIM5, PDS5A, PDSS2, PDXDC1, PEX13, PHACTR4, PHIP, PIGL, PIGN, PIGU, PIK3CB, PKIG, PKP2, PLEKHA5, PLGRKT, PLVAP, PLXDC2, PNPT1, POFUT3, POGZ, POLA1, POLR1E, POLR2J3, POM121C, POMZP3, PPIA, PPM1L, PPP1R13L, PPP2R3C, PPP6R2, PRDM2, PRIM2, PROSER2, PSEN1, PSMC4, PSMD11, PSME4, PSPC1, PTK2, PTPN4, PTPRG, PUM1, R3HDM2, RAB10, RAB11FIP1, RAB1A, RAB4A, RAB6A, RAB7A, RABEP1, RABEP2, RABGAP1L, RAC1, RAD54B, RAI14, RANBP17, RANBP9, RAPGEF2, RAPGEF5, RASAL2, RASSF3, RBBP8, RBFOX2, RBM10, RBM14-RBM4, RBM47, RBM6, RBPMS, RCC1, RCOR1, RCOR3, RDX, REEP3, RETREG3, RICTOR, RIDA, RIT1, RNF111, RNF135, RNF168, RNF19A, RNFT2, RNPEP, RPL7A, RPP38, RPS19, RPS6KB1, RREB1, RSPRY1, RTKN2, RTN3, RUFY3, RYK, SAE1, SAFB, SAP130, SASH1, SCAF8, SCLT1, SCRN3, SDHB, SEC14L1, SEC24C, SECISBP2L, SENP2, SENP5, SENP6, SERPINB9, SFT2D2, SGCB, SGPP1, SH2B2, SH2D4A, SH3PXD2B, SIN3A, SKIL, SLC12A2, SLC17A5, SLC25A37, SLC25A45, SLC2A14, SLC31A1, SLC35E3, SLC3A2, SLC60A2, SLC9A5, SLMAP, SLTM, SLX4IP, SMC5, SMCHD1, SMG6, SMPD4, SMU1, SMYD2, SNAPC1, SNRNP35, SNRNP40, SNTG2, SNX4, SOD2, SOS1, SOS2, SPAG1, SPATS2, SPG11, SPIDR, SPINT2, SPPL2A, SPTAN1, SRPK2, SRSF10, SRSF11, SRSF8, STAG1, STARD9, STK10, STK17B, STK32C, STMP1, STX12, STX6, STX7, SUPT7L, SUSD1, SUZ12, SVIL, SWAP70, SZT2, TACC1, TACC2, TBL1XR1, TCEA3, TCF12, TCF25, TCF7L2, TDRD9, TET3, TFAP2C, TFAP2E, TFCP2, THOC2, THSD4, TIAM2, TIRAP, TKT, TLE1, TMED4, TMEM120B, TMEM131L, TMEM165, TMEM192, TMEM230, TMEM267, TMEM68, TMOD3, TNFRSF10B, TOP6BL, TOPBP1, TOR1AIP2, TP53, TRA2A, TRAF5, TRIM14, TRIM24, TRIM33, TRIP4, TRMT1, TRMT10B, TRPC4AP, TRPS1, TSC1, TSHZ2, TSPAN3, TSTD3P, TTC3, TUBB6, TUBGCP4, TULP3, TVP23C-CDRT4, TWSG1, TXLNG, TYW1B, UBAP2, UBE2D2, UBE2G2, UBE2H, UBE2K, UBE3C, UBE4B, UBQLN1, UFD1, UNKL, UPP2, UQCC1, USO1, USP13, USP34, USP4, USP54, USP8, VAPA, VDR, VMP1, VPS33A, VPS35L, VPS41, VPS72, VTI1A, VWA8, WAC, WASHC5, WDR13, WDR33, WDR45B, WDR53, WDR6, WDR88, WNK1, WSB1, WWOX, XG, YAP1, YIPF5, YWHAZ, ZC3HAV1, ZC3HC1, ZCCHC7, ZCCHC8, ZFAND3, ZFHX3, ZFR, ZMYM4, ZMYND11, ZNF107, ZNF124, ZNF212, ZNF254, ZNF264, ZNF273, ZNF3, ZNF30, ZNF397, ZNF429, ZNF451, ZNF573, ZNF638, ZNF7, ZNF710, ZNF808, ZNF83, ZNF846, ZSWIM4
